Paper: PMC7881003
Source: Rummagene, which extracts columns of genes from supplementary tables. Genes are given as human symbols even where the study used another organism, and not in the table's order.

Column: 41408_2021_421_MOESM14_ESM.xlsx-Sheet1-Unnamed_3
Caption: to the MAGI2-SE was also predicted with another online SE analysis tool28 (Supplementary Table **7**)  Supplementary Table 7
Genes (57): ASCL2, EGR1, ESRRA, ESRRB, FOXC1, FOXI1, FOXJ1, FOXJ2, FOXJ3, FOXK1, GBX2, HOXB3, IKZF1, KLF16, KLF5, LHX3, LHX4, MAF, MAFK, MAX, MAZ, MEIS1, MEIS2, MEIS3, MGA, MYC, NFKB1, NFKB2, PAX4, PITX2, PKNOX1, PLAG1, POLR3A, POU1F1, POU2F2, POU3F1, POU3F4, POU5F1, PRDM1, RORA, RREB1, SMAD3, SOX12, SOX13, SOX7, SOX8, SP1, SP2, SP4, SPDEF, TF, TGIF1, VDR, WT1, ZBTB3, ZEB1, ZNF75A

Column: 41408_2021_421_MOESM16_ESM.xlsx-Sheet1-Unnamed_0
Caption: cDNA Synthesis Kit (Quanta Biosciences). The cDNA templates were subjected to PCR amplification on CFX**9**  Supplementary Table 9
Genes (33): ADM, CCDC6, CDC6, DRC8, EDEM3, FKBP8, FOXP2, GAPDH, GKAP1, HOMER1, IRF4, JMY, MAF, MAGI2, MAPKAPK3, MYC, NADK2, NCBP1, POLR3B, RAB3B, RFX7, SACM1L, SLC35A5, SMC4, ST3GAL6, SYT12, TMCC3, TOP2B, TSC22D2, TSEN34, TSTD2, TUBA1A, ZC3HC1

Column: 41408_2021_421_MOESM13_ESM.xlsx-Sheet1-Unnamed_0
Caption: MAGI2, HOMER1, TSC22D2, ADM, and SMC4 may contribute to MM disease progression (Supplementary Table **6**)  Supplementary Table 6
Genes (6): ADM, HOMER1, MAGI2, SLC35A5, SMC4, TSC22D2
